Source: Rummagene, which extracts columns of genes from supplementary tables. Genes are given as human symbols even where the study used another organism, and not in the table's order.

Genes (1008): CCL8, TINAG, ANGPTL6, COL3A1, CBLN2, CLEC4A, COL4A3, TNN, HMCN2, SHH, IFNA2, ADAM9, PLXNB1, MMP2, WFIKKN1, INSL5, INTS14, PF4, LGALSL, CDCP2, PLXDC1, VWF, MUC4, SEMA4D, CCL5, HPX, CSF1, LUM, NDNF, AREG, PLOD1, THBS1, C1QC, SFRP4, COL18A1, ADAM23, COL21A1, LOXL4, HPSE2, CLEC4F, TPO, CRELD2, PZP, CLEC11A, MEPE, FGF9, MEGF6, LEFTY1, ELANE, MUC6, CCL3, ARTN, GPC4, CST9, IGFBP5, LAMA5, MST1, SFTPA1, SERPINB8, CLEC1B, C1QB, NRTN, PXDNL, S100A16, ADAMTS3, SEMA3E, NELL1, COL9A1, CXCL6, COL5A2, SERPINH1, FASLG, IFNB1, BMP8A, FST, SERPINA2, IL17F, GPC1, NODAL, ADAMTSL5, CRISPLD2, S100A7, COL6A3, FBN1, HTRA1, VWA5B2, ADAMTS5, EGLN3, LOXL2, MEGF8, MMP14, FGF14, CCL22, TGFB2, CLEC9A, VWA7, ANGPT4, HRNR, CLEC5A, MATN2, LEP, SPP1, ANXA3, PRELP, FGF10, IGFBP3, SEMA3A, PARM1, ITIH1, ANGPTL5, SRGN, PF4V1, OVGP1, IHH, ITIH2, ELSPBP1, C1QTNF4, MMP13, TGM4, PRSS3, IL1B, S100Z, SEMA4C, CD109, F10, MUC5B, PRSS12, SRPX2, CCL16, CCL4L2, SERPING1, CD209, NTF3, MUC21, IL4, TNC, RSPO1, HABP2, SEMA7A, SEMA4A, ANGPT2, TINAGL1, GDF7, IL12A, ADAMTS2, MUC3A, COL1A1, FBLN7, IL17C, LAMA4, NRG4, PODNL1, ANGPTL2, HYAL3, CLCF1, LGALS7, IL15, INHBB, S100A7A, IFNW1, ADAMTSL1, SEMA4F, ANGPTL3, IGFALS, IL37, ADAMTS20, COL8A1, IFNK, IL16, IL17D, PLXNA4, ANXA6, SEMA3B, S100B, WNT7A, SPOCK3, TNR, TNFSF15, CTSA, GPC6, CBLN4, IL24, VCAN, VWA5A, INTS6L, CPAMD8, IFNA6, CTSF, LMAN1, CTSO, TECTB, LAMA2, COL14A1, CLEC14A, ADAM7, LGALS8, ANXA1, ADAMTS18, EFEMP2, CCL4, SEMA6B, LGALS3, LAMC1, CRHBP, SERPINA4, LGALS4, CST9L, A2M, SCUBE3, BRINP2, IL2, TIMP2, NTF4, TNFAIP6, INHBE, CLEC12B, TNFSF18, HRG, ADAMTS13, SMOC1, MUC1, WNT16, IL6, CTSC, SLPI, ADAM28, ANXA11, PLXNB2, ADAM18, MMP17, MMP15, SEMA3G, F2, COL10A1, MUC16, LGI4, HAPLN1, TIMP4, IL1A, ADAM2, SVEP1, FBLN5, LTA, C1QL1, PCSK6, MUC2, S100A2, FBN2, SPAM1, MMP26, GDF6, TECTA, NTN5, DHH, TCHHL1, COL5A3, MDK, MMRN1, ECM2, CTSL, CTF1, OPTC, MMP19, PRSS1, GDF15, CLEC1A, AGRN, IL17A, FBLN1, LGALS13, ZP2, GH2, CSTA, MGP, ANXA10, EGFL7, OGFOD2, COL28A1, IGSF10, IL12B, CCL14, FAM20B, CCL26, TGM1, MUC15, EMILIN2, IGF1, SNED1, PDGFD, CLEC17A, IL18, FGF22, HTRA3, CXCL5, INSL3, WNT8A, SERPINA1, NTNG1, COMP, IFNA1, PAMR1, IFNG, CST3, CST4, PLOD3, SFTPC, GDNF, ADAM20, IGFBP6, CLEC7A, S100A3, PLAU, MEGF11, MMP10, EMILIN3, C1QTNF2, ADAM21, IL26, COLEC12, CLEC12A, SERPIND1, TNF, LGI1, MXRA5, IGFBP1, SERPINB13, IGF2, F12, COL24A1, CTSH, PLG, NELL2, REG3G, EDA, REG1B, ANXA13, SCUBE1, SEMA5A, WNT10A, NGLY1, ADAMTS9, CST7, CRIPTO, ADAM30, FGF20, CCL20, EGFLAM, HBEGF, WNT9B, THBS2, P3H1, S100A10, HSPG2, C1QTNF8, IL36RN, CXCL9, CRELD1, REG3A, NYX, CTSE, TLL1, PLXNA1, CSH1, SEMA4B, SERPINE2, FBLN2, EGFL6, CFC1B, HAPLN2, FBN3, SERPINF1, C1QA, CXCL10, SEMA3D, INSL6, PPBP, BMP15, ADAMTS7, MMP16, COL25A1, GPC2, LRG1, NTN3, FLG, CCL1, MASP2, CCL27, FLG2, C1QTNF1, SDC1, PDGFB, COL8A2, CST5, KERA, BMP6, S100A6, PCOLCE2, S100A11, BMP5, MMP20, IL36G, FGFBP2, TNFSF11, CPN2, CXCL14, MATN4, MFAP1, CCL15, IL19, CLEC4E, PRL, SFTA2, CCL19, OTOG, PLXNA2, MMP7, SERPINB7, HMSD, NRG1, VEGFD, VTN, P4HTM, XCL1, ACAN, ADAM12, MFGE8, CRISPLD1, SMOC2, COL2A1, MMP3, LAMB1, HYAL2, SERPINB9, FGB, DMP1, PTN, TNFSF14, DMBT1, ADAM22, AMH, ANGPTL7, BMPER, COL15A1, TNFSF13, PCSK5, HCFC1, TLL2, C1QTNF5, IGFBP2, VIT, WNT3, CILP, RSPO4, NPNT, COL16A1, BMP4, LTBP4, ANOS1, IL34, ADAMTSL4, VWA3B, ADAMTS19, COL4A1, OGN, KITLG, CLEC2L, EPGN, CTSV, VWC2, TGM7, ZFP91, LAMC2, FREM1, COL4A4, LTBP2, CFC1, SEMA3C, CBLN3, MMP11, TSKU, FGF3, SPON1, NTN1, ELFN1, FRAS1, P4HA1, S100A13, ANXA8, COL9A3, CTSK, LGALS2, IFNA8, GRIFIN, FN1, MMRN2, ITIH3, ST14, TNFSF12, ISM2, NGF, ITIH4, EFEMP1, ANXA9, COL9A2, ADAM10, CTSB, MFAP2, SERPINE3, SERPINA3, ADAM29, CHADL, ZPLD1, HHIP, MUC12, ITLN2, SERPINB11, CCL21, KNG1, WNT5A, TNFSF10, HGFAC, BMP2, SPOCK1, SPOCK2, SFRP1, PODN, WNT10B, LGALS12, CTHRC1, CXCL13, RELN, OGFOD1, MUC7, DSPP, SEMA4G, COL11A2, P4HA2, HCFC2, SERPINB6, CLEC18B, PLAT, LTBP1, COL6A6, COLEC10, FGF12, HYAL1, DCN, ADAMTS15, EDIL3, ITIH6, SERPINA12, SDC3, TGFBI, FGF21, COL20A1, ECM1, EGF, IL7, ZP1, COL17A1, IL36A, CCL17, WNT8B, TNFSF4, CXCL12, EBI3, GDF11, VEGFA, SERPINI1, FGF1, CELA3A, CLC, MMP28, IFNA7, SLIT2, PXDN, CCL25, HGF, CSH2, VWA1, RPTN, TIMP1, S100A8, FGF18, MEP1B, ISM1, CSTB, MBL2, FGF5, MMP12, AMBN, CLEC2D, GDF10, PDGFC, TNFSF8, COL26A1, TNFSF9, LGALS9, MMP8, ADAM32, POMZP3, SERPINB3, MATN1, MEP1A, SERPINE1, SEMA6D, SERPINC1, COL13A1, SERPINA6, CCN2, COL19A1, CELA2B, SLIT1, COL27A1, BTC, RSPO3, COL22A1, INHBA, ADAM19, ASTL, S100A12, VEGFB, CST8, SERPINA9, C1QTNF6, SERPINA7, IL10, PLXDC2, ADAM8, LOX, COL6A1, CRIM1, P3H2, TGM3, THSD4, IL13, COLQ, EMID1, FNDC8, DPT, S100A14, ANXA8L1, HMCN1, TGM5, CSPG5, LTB, PAPLN, FGF16, SFTPB, FMOD, FGF2, SERPINA10, CCL24, CHAD, FGF4, MUCL1, FCN1, CCL11, FSTL3, CXCL8, VWA3A, FGF8, IL20, CHRDL2, S100A5, IFNA10, MUC17, INS-IGF2, C1QTNF9B, LOXL1, LAMB4, CXCL11, CXCL1, FGA, CTSZ, SDC2, SULF2, SRPX, IL5, WNT9A, CLEC19A, FGF19, S100P, IFNE, CTSW, ADAMTS16, PIK3IP1, CLEC3A, ANXA7, CCN4, WNT5B, LTBP3, TGFB3, ADIPOQ, C17orf58, ASPN, COL5A1, WNT4, SEMA6C, KCP, OPRPN, COL4A5, COL1A2, GPC5, WNT6, BGLAP, MUC19, ADAMTSL3, HPSE, CLEC3B, IMPG2, WFIKKN2, INS, LGALS16, MSTN, SFTPA2, MMP27, CLEC4C, SERPINB12, TGM6, MMP9, F7, LAMB3, CLEC6A, CILP2, CRLF1, SULF1, CLEC2B, GREM1, PLXNA3, GDF1, PLXNB3, MUC20, CCBE1, SCUBE2, ADAMDEC1, S100A4, CELA1, FGFBP1, ADAMTS12, CCN6, CCL13, AEBP1, OMD, CRLF3, COL6A2, A2ML1, PLXND1, CST11, IL38, WNT3A, LAMA1, COL23A1, SFRP5, WNT7B, BMP1, WIF1, PI3, IMPG1, FGL1, FGF23, COL4A2, LOXL3, ESM1, LAMB2, PRG2, RSPO2, CST6, CCL28, COL6A5, CRNN, ELN, MUC5AC, TGM2, FREM3, MEGF9, BMP3, HYAL4, GDF2, SBSPON, C1QTNF3, MUC13, SERPINB5, SEMA6A, IL25, FGF13, MFAP5, F13A1, POSTN, PAPPA, SLIT3, FRZB, TIMP3, FAM20C, FGF17, GLDN, ANXA2, LGI2, LGALS1, TMPRSS15, INHA, MMP24, MFAP4, CLEC2A, COL7A1, REG1A, ZP4, EYS, FGL2, ANXA5, FNDC1, INHBC, FGF6, FNDC7, PLXNC1, LAMC3, SERPINF2, BMP8B, NCAN, CXCL3, PAPPA2, MMP21, CST1, PDGFA, FGF11, CTSS, LEFTY2, MUC22, CELA2A, CTSD, SERPINB1, NRG2, GDF3, CXCL2, WNT2, ADAMTS4, FGF7, NTN4, CLEC10A, IGFBP4, LGI3, IL1RN, CCL18, BRINP3, KAZALD1, ADAM11, LPA, IBSP, SPARCL1, SERPINI2, OSM, WNT1, GDF9, CCL23, LGALS14, CLEC18C, ZP3, WNT2B, GPC3, IFNA14, COLEC11, FSTL1, ADAM15, PRSS2, ADAM33, P3H3, CSF3, BCAN, ANGPTL4, COL12A1, TGFB1, SERPINA5, REG4, HTRA4, NID2, SFRP2, IL36B, SERPINB4, ELFN2, BSPH1, BMP10, S100A1, ABI3BP, CCN5, TGFA, GDF5, CHRD, AGT, IGFBPL1, ANGPT1, FGFBP3, SDC4, NID1, SFTPD, CSF2, CLEC4G, ADAMTS8, SPON2, PRG4, IL17B, BGN, CTSG, IFNA5, P4HA3, ADAMTS1, VWCE, CCL3L3, LMAN1L, THBS4, ANGPTL1, ITLN1, CST2, ADAM17, EMCN, TNFSF13B, BDNF, C1QTNF7, SERPINB2, HAPLN4, EMILIN1, CLEC4D, CBLN1, TCHH, PLOD2, CSTL1, BMP7, MATN3, ANXA4, OIT3, GH1, EGFL8, NRG3, CX3CL1, FLT3LG, VWA5B1, GAS6, SEMA3F, PGF, FCN2, CSPG4, MFAP3, COL11A1, MMP25, NTNG2, C1QL4, ADAMTSL2, VWDE, FAM20A, AMBP, MMP23B, IL23A, CHRDL1, LAMA3, IL22, COL4A6, CCN1, SERPINA11, C1QTNF9, EREG, THBS3, FREM2, C1QL3, XCL2, SPARC, FCN3, ADAMTS10, THPO, MEGF10, IFNA13, MASP1, VWC2L, C1QL2, HAPLN3, SEMA5B, TSPEAR, IL11, LIF, CLEC4M, FGG, IFNA4, CELA3B, ADAMTS6, COCH, EPO, F13B, CCL2, PSPN, EPYC, LGALS9C, TNXB, ITIH5, MMP1, SERPINB10, IGFBP7, EGLN1, VWA2, ADAMTS14, CLEC18A, S100A9, LGALS9B, CNTF, KY, ADAMTS17, OTOL1, WNT11, PCOLCE, CCL7, VEGFC
Column: 41467_2021_24009_MOESM4_ESM.xlsx-Supplementary_Data_27-Unnamed_1
Caption: cell-adjacent ECM microenvironment evolves during HGSC progression and upon treatment, we characterized all known **1**  Supplementary Data 1-29

Genes (1001): CCL3, LGALS2, ANXA1, EMILIN3, FGFBP2, CELA3A, PLAT, S100A10, ANXA13, LRG1, COL14A1, MMP19, DCN, ADAM22, SPON1, TGFB2, MATN2, CSF2, SERPINB5, P3H1, COL4A2, CLEC2L, SPP1, WNT6, COL6A1, SERPINA3, NTN4, MMRN2, ADAMTS3, ADAM10, MFAP5, FGF11, CXCL12, PLXNB3, INSL5, LTA, CSH2, PDGFA, IFNA1, IL36G, TNFSF11, TGM6, ANXA6, IGFBP6, ADAMTS15, TPO, CSF3, CXCL9, COLEC11, CSTB, GPC2, SEMA4F, TGFB1, CCL27, LGALS9B, PRG3, ADAMTS20, SULF2, ST14, OVGP1, CRHBP, VWA5B2, ECM2, EGFLAM, IGFBPL1, CCL3L3, ADAMTS7, ADAMTS18, FNDC8, CTSF, S100A12, ADAMTS16, MEPE, WNT7B, KCP, LAMA4, CST9L, VIT, RSPO2, IL4, CELA2B, CLEC18B, FLG2, HAPLN4, CTSK, VWA3B, VWF, C1QTNF9, MEGF9, WNT10B, PLXNB1, ELFN1, NTNG2, IL36A, ANGPT1, SERPINA4, CSTL1, PCOLCE2, CCL26, PAPLN, ANXA7, ACAN, CELA3B, FASLG, ECM1, EYS, ITLN1, IL17D, CXCL5, TSKU, S100A14, ADAM20, CCL4, COL10A1, TGM7, ADAMTS19, SMOC1, WNT5A, PZP, TLL2, EDIL3, MUC1, GAS6, S100A11, GPC1, S100A3, MMP23B, ADAM28, MMP7, OPTC, PGF, WNT2, SPARC, CST3, SEMA5A, SFTPB, ADAMTS9, CLEC2A, SERPIND1, SCUBE1, CSF1, SERPINB6, SDC2, LAMC3, MUC21, MUC5AC, INS, COL20A1, SEMA3F, SPOCK2, SEMA6B, COL13A1, ADAM8, C1QTNF8, PDGFC, CST6, FSTL3, COL26A1, PLXNB2, S100A1, CLEC18C, CBLN3, MUC4, MASP1, NTF4, BTC, SERPING1, ANOS1, IL36B, CILP, CCL23, CST7, NPNT, PLXNA4, CCL19, MMP26, CLEC12B, PLXNC1, CELA1, CCL5, NID1, P4HA1, CPAMD8, LUM, CRNN, ADAM7, GDF1, MUC13, LTBP1, EFEMP2, VEGFC, IL26, EPYC, IL37, EGFL7, PPBP, ADAM15, FBLN7, ANGPTL4, NODAL, ITIH6, BMP5, NYX, THBS4, SPOCK3, FGG, LTBP4, SERPINB7, S100A9, ZP3, COLEC10, CCL13, IFNA6, TNN, IGFBP2, INTS14, SFRP4, CFC1B, INSL6, EGLN1, CRIM1, RPTN, VWC2, LGALS12, SRPX, SERPINB3, C1QTNF2, A2M, SDC3, CRISPLD2, MUC3A, IL17F, GDF15, COL6A2, IL25, TECTB, IL11, CNTF, WFIKKN2, HYAL1, SDC4, OPRPN, SFTPA2, SEMA3G, LAMA3, VEGFB, PCSK6, S100Z, EFEMP1, SFTPA1, ITLN2, LOXL1, PLXNA3, LTBP2, PDGFB, C1QL2, SERPINA2, CCL16, MATN3, S100A13, GDF3, ELFN2, LGALS9, FGF18, BMP15, NDNF, PRSS12, LAMC1, SPAM1, PLOD1, TGM3, IFNW1, CBLN4, CTSW, CLEC4A, LAMB3, CSPG4, FGF23, COL6A6, P3H3, SERPINI2, CCL11, EREG, EMCN, SERPINB11, TNXB, THBS1, WNT9A, ADAM33, MFAP2, FGF5, ITIH5, HAPLN3, ELN, INHBC, CLEC4C, SULF1, ANXA8, BMP8A, MMP1, IFNA2, IL34, C1QB, ADAMTS6, MST1, FNDC1, PRSS2, COL9A2, IL17A, LOX, LOXL3, MMP25, HMCN2, S100B, SFTA2, ADAMTS14, P4HA3, MUC12, REG3A, CXCL14, F10, COL8A1, CBLN2, CHRDL1, HSPG2, WNT1, MUC6, FBN1, PODN, FGL1, TLL1, CLEC4D, ZP4, XCL1, COL5A1, AMBN, CTSC, ITIH2, CLEC4M, FGF22, NID2, S100A7A, CCL2, FGF4, COL4A6, WNT3A, SEMA3D, WNT7A, CLEC4E, PF4V1, CLEC11A, S100A8, ANGPTL6, CTSE, C1QTNF9B, ADAMTS10, CXCL13, DMP1, LEP, HTRA4, ADAM9, PRSS1, CCL22, PLXNA1, GDF9, TGM1, HRNR, CLEC12A, IL15, LAMA1, COL8A2, MMP14, SERPINA11, SERPINF2, SERPINB2, IMPG1, SERPINE3, COL28A1, ADAM21, VEGFD, SFRP2, GDF6, CLEC4F, RSPO1, IGFBP5, SERPINB9, IL12B, IGF2, ANXA10, AREG, FNDC7, TCHHL1, INS-IGF2, CPN2, NTN5, NTF3, TSPEAR, COLEC12, COL22A1, TIMP4, COMP, LGALSL, CCBE1, TNR, INHBA, SERPINE2, HPX, FCN2, MMP13, FGL2, CLEC5A, MUC7, CLEC4G, LGALS9C, CTF1, MATN4, COL4A3, PRG2, COL3A1, BMP3, COCH, C1QTNF7, GPC4, TNFSF10, OTOG, FGF12, OIT3, IFNA5, LGI1, PCOLCE, TNFSF8, PAPPA, SDC1, FGF17, SERPINB12, FBN3, TNFSF4, SERPINB4, ANXA8L1, NCAN, IFNA10, CHAD, F13A1, ADIPOQ, SERPINB13, MUC22, ANGPTL7, SEMA3C, ADAMTS5, TGFA, COL4A5, ARTN, REG4, SEMA3E, MMRN1, VWA5A, MMP28, GDF5, CTSH, BMP4, CLEC2B, MEGF8, HTRA3, F2, S100A16, KNG1, COL19A1, MEP1B, PODNL1, COL7A1, TMPRSS15, P3H2, PRELP, AMH, S100P, CD209, MUC20, FMOD, FBLN5, HCFC2, LIF, MMP2, MUC2, CLEC2D, WNT9B, LGALS7, GH2, CRLF1, MUC15, MMP17, MUC19, LEFTY2, GH1, FAM20C, CCN5, CLEC17A, IL1A, VWA7, SERPINE1, AMBP, EPO, CXCL11, CLC, SEMA5B, MXRA5, KY, MMP27, MASP2, SERPINB8, FLG, HMSD, ADAMTS17, P4HTM, CHADL, CXCL3, SHH, IBSP, LMAN1L, HGF, SERPINH1, LOXL2, HYAL3, VWA1, CRIPTO, VCAN, CLEC9A, SFTPD, BMPER, SERPINA9, COL1A2, LGALS1, ADAMTS4, SEMA3B, LAMB2, VTN, ADAMTSL3, FLT3LG, LAMA5, CLEC3B, FGF7, BSPH1, VWA5B1, LAMA2, AEBP1, MBL2, EMILIN2, S100A4, ADAMTSL4, AGRN, CXCL8, HAPLN2, CXCL10, BMP2, EMILIN1, CTHRC1, SEMA6D, PTN, IFNB1, GDF10, ASPN, SERPINB10, OTOL1, SRGN, SEMA4A, REG1A, IGFBP3, IL20, ADAM29, BMP7, WNT16, KAZALD1, CCL15, CILP2, ELANE, TECTA, CXCL1, FGF10, FREM3, WNT2B, MEGF10, IL7, THSD4, ADAM23, EDA, S100A5, TGM2, BRINP3, SEMA4D, REG3G, LGI4, TNFSF14, COL23A1, TINAG, SEMA4C, CCL17, NRG3, PI3, CRLF3, KERA, IL23A, VWC2L, CLEC3A, MDK, FGF6, VWDE, FRAS1, TIMP1, FGF1, IL1B, COL5A3, COL18A1, MMP16, LTBP3, FGF21, SPON2, TNF, CLEC14A, HCFC1, NRG1, SFRP1, PLXDC1, TCHH, MMP21, IL38, IFNA13, GREM1, THBS3, FBLN2, NRTN, CLEC1B, FGF9, SLIT1, MUC17, A2ML1, TNFSF13B, CCL24, P4HA2, HPSE, DHH, MUCL1, CST5, WNT5B, ADAMTS13, CELA2A, IL1RN, CCL28, LGALS13, RELN, CX3CL1, ADAM11, WIF1, PDGFD, MMP12, CLEC6A, ASTL, ZP2, BMP6, HGFAC, ZFP91, ADAMTSL5, DMBT1, CTSL, IL36RN, CLEC1A, CLEC19A, MFAP1, CLEC10A, LGI3, LGALS8, XCL2, IHH, WNT4, IGFALS, ANGPTL1, C1QTNF5, ELSPBP1, PLAU, SCUBE3, HPSE2, PRG4, NTNG1, LEFTY1, IL17B, CSPG5, PLXNA2, COL9A3, ANXA9, HYAL4, CRISPLD1, GPC5, EGLN3, MMP3, TIMP2, PLOD3, SERPINA5, ANXA3, OGN, PLG, SERPINA6, CST2, FGF19, ADAMTSL1, COL21A1, SERPINF1, MGP, CCN2, SLIT2, FCN1, CTSD, FREM1, CCL18, SEMA4B, FBN2, ADAMTS12, THPO, IL22, FGB, COL16A1, SVEP1, HRG, SEMA4G, MUC5B, SERPINB1, CXCL6, MMP9, IFNK, CTSS, FGA, GDF2, C1QC, CST11, CBLN1, COL12A1, FST, LAMC2, BCAN, PARM1, NELL1, ADAM17, COL4A1, ITIH1, BMP1, TNFSF12, C1QTNF6, FGFBP1, FSTL1, FRZB, CST1, GPC3, NELL2, FREM2, COL11A1, FGF3, IGSF10, EPGN, F7, FGF2, LMAN1, ADAM12, ADAM30, S100A7, SLPI, HYAL2, IMPG2, PAMR1, TNFAIP6, IGFBP4, CCN4, TNFSF13, NTN1, IGF1, LGI2, FGF20, EMID1, MMP8, LGALS4, IGFBP7, OGFOD1, MUC16, SBSPON, CTSG, RSPO4, VWA2, POSTN, SFTPC, SLIT3, IL12A, EBI3, CHRD, MFGE8, MFAP3, MMP20, CD109, COL6A5, PRL, NGLY1, ADAMTS2, IGFBP1, WNT8A, LPA, INHA, ITIH4, MMP11, IFNG, KITLG, CCL4L2, MEGF6, CFC1, SFRP5, SEMA3A, C1QL3, TGFB3, TNFSF9, FGF14, CSH1, CLCF1, S100A2, MEGF11, CRELD1, LAMB1, ESM1, GPC6, OMD, BGLAP, NGF, AGT, HTRA1, LAMB4, MEP1A, SERPINA1, DSPP, CDCP2, SPOCK1, FCN3, IL16, F12, PIK3IP1, ITIH3, ABI3BP, VWCE, FGFBP3, ANGPTL5, COL4A4, C1QL1, ADAM18, C1QTNF4, FGF13, SERPINA7, OSM, IL6, CLEC18A, LTB, BMP10, LGALS14, INTS6L, CXCL2, PXDNL, PAPPA2, CST4, DPT, CTSA, HABP2, MFAP4, WNT3, C1QTNF1, LOXL4, ANGPT2, ZP1, BRINP2, PCSK5, PF4, ADAMTS8, NRG2, TGM4, GLDN, TGFBI, WNT11, PRSS3, COL25A1, HBEGF, EGFL6, COL2A1, GDF11, SEMA7A, LGALS3, FN1, COL15A1, IL5, GDNF, MMP10, CCL21, CLEC7A, HHIP, MMP15, ADAMTS1, PXDN, SERPINC1, COL9A1, C17orf58, ADAM2, PLXND1, PLOD2, INSL3, IL2, RSPO3, CTSO, CCL1, ADAM19, BMP8B, PSPN, ANGPTL2, EGFL8, C1QL4, COLQ, CST9, MSTN, TIMP3, CCL25, S100A6, CCL14, C1QA, COL24A1, FAM20B, CHRDL2, CCL8, CTSZ, ANXA11, VEGFA, SRPX2, CTSV, GDF7, OGFOD2, ADAMDEC1, HAPLN1, EGF, COL5A2, REG1B, SEMA6C, COL1A1, COL6A3, SMOC2, ISM2, NRG4, POMZP3, IL18, COL11A2, ADAM32, IL19, IL13, WNT8B, BGN, FBLN1, THBS2, ADAMTSL2, F13B, INHBB, SERPINI1, ANXA2, C1QTNF3, IL17C, ANXA5, VWA3A, CTSB, IL24, INHBE, IFNE, CSTA, WFIKKN1, SEMA6A, SERPINA12, ZPLD1, FAM20A, FGF16, TNC, WNT10A, COL27A1, CRELD2, IL10, CCL7, TGM5, TINAGL1, MATN1, NTN3, ANXA4, CCL20, TNFSF15, CCN6, SCUBE2, CST8, PLXDC2, FGF8, ISM1, BDNF, CCN1, MMP24, SPARCL1, SNED1, COL17A1, TNFSF18, HMCN1, ANGPT4
Column: 41467_2021_24009_MOESM4_ESM.xlsx-Supplementary_Data_28-Unnamed_1
Caption: cell-adjacent ECM microenvironment evolves during HGSC progression and upon treatment, we characterized all known **1**  Supplementary Data 1-29

Genes (5): COL6A2, COL6A5, COL6A3, COL6A6, COL6A1
Column: 41467_2021_24009_MOESM10_ESM.xlsx-Fig_5e-Unnamed_1

Genes (32): ITGA9, ITGAX, ITGA10, ITGB8, CDH2, ITGAE, CDH11, ITGB7, ITGB4, ITGA2B, ITGAV, ITGB6, VIM, ITGA8, ITGA5, SNAI2, ITGB1, ITGAL, ITGAM, CDH1, ITGB5, ITGA6, ITGA2, ITGB2, ITGA1, ITGA11, ITGA4, ITGB3, ITGA3, ITGA7, SNAI1, ITGAD
Column: 41467_2021_24009_MOESM10_ESM.xlsx-Supplementary_Fig_15c-Unnamed_2

Paper: PMC8222388 (part 6 of 6)
